Source: Rummagene, which extracts columns of genes from supplementary tables. Genes are given as human symbols even where the study used another organism, and not in the table's order.

Genes (18): ACAD9, BOLA3, GFER, LYRM7, MGST1, MT-ND5, MTO1, NAXE, NSUN3, PET100, SBDS, SFXN4, SLC19A3, SUCO, TANGO2, TPK1, TRMT5, WARS2
Column: pone.0199938.s001.txt--Gene
Caption: fibroblast cell lines, out of which 26 were seeded in more than one plate (**S1 Table**)  Sample metadata.Each row corresponds to a different fibroblast cell line (Fibroblast id) from a patient with a mitochondrial disorder. In cases in which the causal pathogenic gene was found and validated, it appears in the Gene column with its respective OMIM number. N indicates the number of experiments of each sample.(TXT)  Click here for additional data file

Paper: PMC6040740
